Gene lists read by software from the paper's tables and supplementary files (Rummagene). Names were converted to human gene symbols, whatever the organism studied; row order is not kept.

Genes (92): ZSCAN4, SETDB1, EOMES, DPPA2, KLF4, ASS1, EHMT2, FOXA2, CCND2, KDM4A, KDM1A, SOCS3, DNMT3B, RING1, PECAM1, NODAL, FBXO15, GATA3, ESRRA, TBX3, TFCP2L1, CLDN6, TFE3, CRIPTO, GATA4, ESRRG, KRT8, KLF12, DPPA5, PIWIL2, SUV39H1, RNF2, KDM6A, EED, CCND3, OTX2, BMI1, TBXT, CXCR4, SUZ12, NANOG, TFAP2C, CDH1, DPPA4, DPPA3, TET1, LAMA1, PITX2, ESRRB, CLDN4, TF, EPCAM, PDGFRA, DAZL, NR6A1, CDH3, SALL4, KDM4C, KRT18, LIN28A, SOX2, POU5F1, FABP3, GDF3, TET3, DNMT1, FGF4, KLF5, ZFP36, USP21, CER1, SOX17, TBP, GAPDH, CDH2, TET2, FGF5, KDM4D, CDX2, GATA6, GATA2, EHMT1, KDM6B, EZH2, DNMT3A, OOEP, PRDM1, PRDM14, KDM3A, EZH1, KLF17, JARID2
Column: 13072_2025_568_MOESM1_ESM.xlsx-Feuil1-TABLE_primers_used_for_Biomark_RT-qPCR

Paper: PMC11727677
